Paper: PMC13706415
Source: Rummagene, which extracts columns of genes from supplementary tables. Genes are given as human symbols even where the study used another organism, and not in the table's order.

Column: v1.xml-Table_7-Specimen
Genes (7): C5, C6, C3, C4A, C7, C9, C2
